Gene lists read by software from the paper's tables and supplementary files (Rummagene). Names were converted to human gene symbols, whatever the organism studied; row order is not kept.

Genes (5): C5 C4A C3 C2 C6
Column: v319.xml-Table_1-Neurologic_Level

Paper: PMC10524884
